Source: Rummagene, which extracts columns of genes from supplementary tables. Genes are given as human symbols even where the study used another organism, and not in the table's order.

Genes (8): HYAL3, HAS1, GAPDH, CEMIP, HYAL2, HAS3, HYAL1, HAS2
Column: ijms-22-02057.nxml--Primer_Name
Caption: Cycler 96(Roche Diagnostics, Mannheim, Germany). The primers used in this study are shown in **Table 1**  Primers used in this studyGAPDHReverseKIAA1199(HYBID)HAS1HAS2HAS3PTP-MEG2HYAL1HYAL2HYAL3RPLPO

Paper: PMC7922819
